Paper: PMC12608089
Source: Rummagene, which extracts columns of genes from supplementary tables. Genes are given as human symbols even where the study used another organism, and not in the table's order.

Column: ACEL-24-e70237.nxml-TABLE_1-Unnamed_0
Genes (7): IL1A, CXCL8, CCL5, IL6, CDKN2A, CCL2, CDKN1A
